Paper: PMC12784699
Source: Rummagene, which extracts columns of genes from supplementary tables. Genes are given as human symbols even where the study used another organism, and not in the table's order.

Column: animals-16-00036.nxml-Table_2-Gene_Name
Genes (9): SFRP2, CTNNB1, CCND1, NOTCH3, SAMD4A, TGFB1, BMP2, TGFBR1, PCNA
